Paper: PMC10112482
Source: Rummagene, which extracts columns of genes from supplementary tables. Genes are given as human symbols even where the study used another organism, and not in the table's order.

Column: jir-16-1555.nxml--TF
Caption: (Figure 6B). Meanwhile, the TF-mRNA-miRNA regulatory co-expression network was built as well (Figure 6C, **Table 1**)  Detailed Information on the TF-mRNA-miRNA Regulatory NetworkGTF2A2POLR2HNFICGABPAGATA1SUPT5HMTA2SMAD5CBFBZNF175JUNBZNF143POLR2ATCF7ATF1CEBPGZNF589NCOR1
Genes (45): ZNF239, CREM, ZNF24, TFDP1, BCL11B, TAF7, SMARCA5, IKZF1, ZHX2, E2F5, INSM2, ZNF76, GTF2E2, ELF1, CREB3L1, ZBTB7A, KLF11, NR2C2, HCFC1, FOXM1, HHEX, TEAD1, KLF6, MYNN, ARID1B, KLF1, DPF2, ARNT, ZBTB11, ZNF558, ZNF512, AEBP2, EGR1, TBX21, ADNP, GFI1B, RFXANK, ZFP37, IRF4, TRIM28, WRNIP1, SIN3B, STAT1, NCOR1, ZBTB17

Column: jir-16-1555.nxml--TF_1
Genes (18): ZNF589, GTF2A2, POLR2A, CEBPG, GABPA, JUNB, NCOR1, TCF7, NFIC, SMAD5, SUPT5H, ZNF143, CBFB, POLR2H, MTA2, GATA1, ZNF175, ATF1
